Paper: PMC8897208
Source: Rummagene, which extracts columns of genes from supplementary tables. Genes are given as human symbols even where the study used another organism, and not in the table's order.

Column: main.nxml--Enzyme
Caption: As shown in **Table 2**  Target selectivity of JYQ-42 for HDACs and sirtuinsHDAC1HDAC2HDAC3HDAC4HDAC5HDAC6HDAC7HDAC8HDAC9HDAC10HDAC11SIRT1SIRT2SIRT3SIRT5SIRT6SIRT7
Genes (17): HDAC1 HDAC10 HDAC11 HDAC2 HDAC3 HDAC4 HDAC5 HDAC6 HDAC7 HDAC8 HDAC9 SIRT1 SIRT2 SIRT3 SIRT5 SIRT6 SIRT7
